Source: Rummagene, which extracts columns of genes from supplementary tables. Genes are given as human symbols even where the study used another organism, and not in the table's order.

Genes (10): ELOVL6, RNF114, IL12B, TNIP1, SLC12A8, TNFAIP3, HBD, IL23A, HLA-C, IL23R
Column: v1.xml-Table_1-Gene

Genes (7): IL12B, CDKAL1, ADAM33, PTPN22, COG6, TNFAIP3, IL23R
Column: v1.xml-Table_2-Gene

Paper: PMC2957827
